Source: Rummagene, which extracts columns of genes from supplementary tables. Genes are given as human symbols even where the study used another organism, and not in the table's order.

Genes (9): CXCL8, GAPDH, IFIT1, IFNB1, IL1RN, IL6, ISG15, RPL32, TNF
Column: cells-11-03785.pdf-0-Gene

Paper: PMC9738506
